Paper: PMC5740069
Source: Rummagene, which extracts columns of genes from supplementary tables. Genes are given as human symbols even where the study used another organism, and not in the table's order.

Column: 41467_2017_2353_MOESM7_ESM.docx-0-Deregulated_at_RNA_Level_upon_CELF1_depletion_HJAY_data_-_with_CUG_repeats_in_3_UTR
Caption: Next, genome-wide human junction arrays (HJAY, **5**)  Supplementary Data 5
Genes (65): APLP2, ATP13A3, ATP6AP1, B4GALT1, B4GALT6, BIRC2, BLCAP, C5orf15, CCDC90B, CDKN1A, CTSB, DCP2, DGCR2, DUSP5, DYNC1LI2, EIF4E2, ENAH, ENC1, FAM3C, FAT1, FEM1C, FNBP1L, FNDC3B, FRS2, GPCPD1, IL1RAP, INHBA, KDM6B, KIF13A, KIFAP3, LHFPL2, MAP1LC3B, MAPK6, MDM2, MMP14, NACC2, NCOA3, PCGF3, PDGFA, PEX11B, PFKFB3, PIK3R1, PLEKHA3, PNN, PPIC, PRSS23, RAB18, RPS27L, RRAGA, SDC4, SDCBP, SELENOW, SERPINE2, SLC20A1, SOD2, SQSTM1, STAT3, TIMP2, TMEM59, TSC22D1, UHMK1, VAT1, WEE1, YOD1, ZNF652

Column: 41467_2017_2353_MOESM7_ESM.docx-0-Deregulated_at_RNA_Level_upon_CELF1_depletion_HJAY_data_-_with_CUG_repeats_in_3_UTR_1
Caption: Next, genome-wide human junction arrays (HJAY, **5**)  Supplementary Data 5
Genes (98): ACSL3, AGFG1, AHNAK, AK4, ANLN, AURKB, BIRC5, C4orf46, CALD1, CCDC50, CDC25B, CDCA4, CDK1, CELF1, CENPI, CIT, CKAP4, CKS1B, CMTM6, CNOT6L, CNOT9, CREB3L2, CRIM1, CSE1L, CYCS, DCAF12, DEK, DEPDC1, DESI2, DHX40, DPYSL2, DUT, EFNA5, ELOVL5, ETV5, FBXO5, GINS1, GNPDA1, GNPNAT1, GPD2, H2AZ2, HELLS, HIF1AN, HK2, HMGB2, HPRT1, IRF2BPL, KIF18B, LBR, LIN52, LMNB1, LNPEP, LSM5, MAT2B, MCM2, MCM3, MELK, METAP2, MMS22L, MTHFD2, NAPG, NCAPD2, NDC1, NFIB, NPAS2, NRAS, PARP1, PDS5A, PFN2, PGRMC1, PPAT, PRKDC, PSAT1, RANBP1, RCAN1, RCCD1, RNPS1, RPRD1B, RRM2, RWDD1, SCD, SCD5, SDE2, SLC1A5, SLC25A44, SLC26A2, SLC29A1, SMC1A, SPIN4, STARD4, TMEM9B, TMPO, TOM1L2, TOP2A, TSN, VPS35, WWTR1, ZWINT

Column: 41467_2017_2353_MOESM7_ESM.docx-0-Deregulated_at_RNA_Level_upon_CELF1_depletion_HJAY_data_-_without_CUG_repeats_in_3_UTR
Caption: Next, genome-wide human junction arrays (HJAY, **5**)  Supplementary Data 5
Genes (20): ABHD12, ACOT13, BAX, BRI3, ERCC1, ERLEC1, GLB1, H4C8, HMGA2, HPCAL1, IGF2R, MARCKSL1, MFSD1, MRPS6, NPC2, SLC20A2, TPM1, UBN2, ZNF280D, ZNF805

Column: 41467_2017_2353_MOESM7_ESM.docx-0-Deregulated_at_RNA_Level_upon_CELF1_depletion_HJAY_data_-_without_CUG_repeats_in_3_UTR_1
Caption: Next, genome-wide human junction arrays (HJAY, **5**)  Supplementary Data 5
Genes (48): ACAT2, AGBL5, AMD1, CCNB1, CDK2, CNRIP1, DHFR, DMD, DNMT1, ENO2, ERO1B, FAM20B, FASN, GLO1, H1-5, H2AC12, H2AC13, H2AC17, H2AC19, H2AC4, H2BC13, H2BC17, H3C2, H3C7, H4C2, H4C3, H4C4, H4C5, H4C9, KIF2C, MCM7, MME, NOLC1, NUDT3, PCNA, PHKB, PPARG, PTTG1, RACGAP1, RCC1, SACK1D, SGO1, SLCO5A1, TYMS, UBE2C, USP13, XRCC2, ZNF114

Column: 41467_2017_2353_MOESM8_ESM.docx-0-Gene
Caption: as bar graphs in the insets, and the specific gene functions in Supplementary Data **6**  Supplementary Data 6
Genes (37): AURKA, AURKB, BIRC5, CCNB1, CDC20, CDC6, CDK1, CKS1B, CLSPN, DHFR, DNA2, ESPL1, EXO1, FANCA, FANCD2, FANCI, FEN1, FOXM1, GINS2, GINS4, MCM2, MCM3, MCM4, MCM5, MCM6, MCM7, POLA1, POLA2, PRKDC, RFC4, RFC5, RPA2, RPA3, SOX10, TIMELESS, TOP2A, UBE2C

Column: 41467_2017_2353_MOESM3_ESM.docx-0-Gene
Caption: mRBP was rather low, with an average of 2.4% affected patients per gene (Fig. **1**)  Supplementary Data 1
Genes (689): A1CF, ABCF1, ABT1, ACIN1, ACO1, ADAD1, ADAD2, ADAR, ADARB1, ADARB2, AFF1, AFF2, AFF3, AFF4, AGFG1, AKAP1, AKAP17A, AKAP8, AKAP8L, ALKBH1, ALKBH5, ALYREF, ANGEL1, ANGEL2, APEX1, API5, APOBEC1, APOBEC2, APOBEC3F, APOBEC3G, APOBEC4, AQR, ARHGEF28, ARL6IP4, ATXN1, ATXN1L, ATXN2, ATXN2L, AUH, BCLAF1, BCLAF3, BICC1, BOLL, BUD13, BZW1, BZW2, C1QBP, CACTIN, CALR, CAPRIN1, CAPRIN2, CARHSP1, CASC3, CCAR1, CCAR2, CDC40, CDC5L, CELF1, CELF2, CELF3, CELF4, CELF5, CELF6, CHERP, CHTOP, CIRBP, CLASRP, CLK1, CLK2, CLK3, CLK4, CLP1, CMTR1, CMTR2, CNBP, CNOT1, CNOT10, CNOT11, CNOT2, CNOT3, CNOT4, CNOT6, CNOT6L, CNOT7, CNOT8, CNOT9, CNP, CPEB1, CPEB2, CPEB3, CPEB4, CPSF1, CPSF2, CPSF3, CPSF4, CPSF4L, CPSF6, CPSF7, CRNKL1, CRYZ, CSDC2, CSDE1, CSTF1, CSTF2, CSTF2T, CSTF3, CTIF, CWC15, CWC22, CWC25, CWC27, CWF19L1, CWF19L2, DAZ1, DAZ2, DAZ3, DAZ4, DAZAP1, DAZL, DBR1, DCP1A, DCP1B, DCP2, DCPS, DDX1, DDX17, DDX19A, DDX19B, DDX25, DDX39A, DDX39B, DDX3X, DDX3Y, DDX4, DDX41, DDX42, DDX43, DDX5, DDX53, DDX59, DDX6, DEK, DENR, DHX15, DHX29, DHX30, DHX32, DHX33, DHX34, DHX35, DHX36, DHX38, DHX40, DHX57, DHX8, DND1, DQX1, DRG1, DRG2, DUSP11, DYNC1H1, DYNLL1, DZIP1, DZIP1L, DZIP3, EDC3, EDC4, EEF2K, EIF1, EIF1AD, EIF1AX, EIF1AY, EIF1B, EIF2AK1, EIF2AK3, EIF2B1, EIF2B2, EIF2B3, EIF2B4, EIF2B5, EIF3A, EIF3B, EIF3C, EIF3CL, EIF3D, EIF3E, EIF3G, EIF3H, EIF3I, EIF3J, EIF3K, EIF3L, EIF3M, EIF4A1, EIF4A2, EIF4A3, EIF4B, EIF4E, EIF4E1B, EIF4E2, EIF4E3, EIF4ENIF1, EIF4G1, EIF4G2, EIF4G3, EIF4H, EIF5, EIF5A, EIF5A2, EIF5AL1, EIF6, ELAVL1, ELAVL2, ELAVL3, ELAVL4, ENOX1, ENOX2, ERN1, ERN2, ESRP1, ESRP2, ESS2, ETF1, EWSR1, FAM120A, FASTK, FASTKD1, FASTKD2, FASTKD3, FASTKD4, FASTKD5, FIP1L1, FMR1, FRG1, FTO, FUBP1, FUBP3, FUS, FXR1, FXR2, FYTTD1, G3BP1, G3BP2, GAPDH, GCFC2, GFM1, GFM2, GLE1, GPATCH1, GRSF1, GSPT1, GSPT2, GTF2F1, GTPBP1, GTPBP2, GUF1, HABP4, HBS1L, HDLBP, HELZ, HELZ2, HNRNPA0, HNRNPA1, HNRNPA1L2, HNRNPA2B1, HNRNPA3, HNRNPAB, HNRNPC, HNRNPCL1, HNRNPD, HNRNPDL, HNRNPF, HNRNPH1, HNRNPH2, HNRNPH3, HNRNPK, HNRNPL, HNRNPLL, HNRNPM, HNRNPR, HNRNPU, HNRNPUL1, HNRNPUL2, HTATSF1, IGF2BP1, IGF2BP2, IGF2BP3, ILF2, ILF3, INTS11, INTS6L, IPO11, IPO13, IPO4, IPO5, IPO7, IPO9, IREB2, ISY1, JAKMIP1, KHDC1, KHDC1L, KHDRBS1, KHDRBS2, KHDRBS3, KHNYN, KHSRP, KPNB1, L1TD1, LARP1, LARP1B, LARP4, LARP4B, LARP6, LIN28A, LIN28B, LRPPRC, LSM12, LSM14A, LSM14B, LUC7L, LUC7L2, LUC7L3, LUZP4, MAGOH, MAGOHB, MATR3, MBNL1, MBNL2, MBNL3, MECP2, METTL14, METTL3, MEX3A, MEX3B, MEX3C, MEX3D, MIF4GD, MKRN1, MKRN2, MKRN3, MOV10, MOV10L1, MRTO4, MSI1, MSI2, MTHFSD, MTIF3, MTPAP, MTRF1, MTRF1L, MTRFR, MYEF2, NAA38, NANOS1, NANOS2, NANOS3, NCBP1, NCBP2, NCBP2L, NELFE, NFX1, NGDN, NMD3, NOCT, NOL3, NOVA1, NOVA2, NR0B1, NSRP1, NUDT21, NUFIP2, NUP42, NUTF2, NXF1, NXF2, NXF2B, NXF3, NXT1, NXT2, PABPC1, PABPC1L, PABPC1L2A, PABPC1L2B, PABPC3, PABPC4, PABPC4L, PABPC5, PABPN1, PABPN1L, PAIP1, PAIP2, PAIP2B, PAN2, PAN3, PAPOLA, PAPOLB, PAPOLG, PARK7, PARN, PARP1, PATL1, PATL2, PCBP1, PCBP2, PCBP3, PCBP4, PCF11, PDCD4, PDE12, PELO, PHF5A, PHRF1, PLRG1, PNLDC1, PNN, PNRC2, POLDIP3, POLR2A, POLR2B, POLR2D, POLR2E, POLR2F, POLR2G, POLR2H, POLR2I, POLR2J, POLR2J2, POLR2J3, POLR2K, POLR2L, POLRMT, PPAN, PPIE, PPIH, PPIL3, PPIL4, PPRC1, PPWD1, PQBP1, PRDX1, PRKDC, PRPF18, PRPF19, PSIP1, PTBP1, PTBP2, PTBP3, PTCD2, PTCD3, PUF60, PUM1, PUM2, PUM3, PURA, PURB, PURG, PYM1, QKI, RAE1, RALY, RALYL, RAMAC, RAN, RANBP17, RANBP2, RANBP6, RAVER1, RAVER2, RBBP6, RBFOX1, RBFOX2, RBFOX3, RBM10, RBM11, RBM12, RBM12B, RBM14, RBM15, RBM15B, RBM17, RBM18, RBM20, RBM22, RBM23, RBM24, RBM25, RBM26, RBM27, RBM3, RBM33, RBM34, RBM38, RBM39, RBM4, RBM41, RBM42, RBM43, RBM44, RBM45, RBM46, RBM47, RBM48, RBM4B, RBM5, RBM6, RBM7, RBM8A, RBMS1, RBMS2, RBMS3, RBMX, RBMX2, RBMXL1, RBMXL2, RBMXL3, RBMY1A1, RBMY1B, RBMY1D, RBMY1E, RBMY1F, RBMY1J, RBPMS, RBPMS2, RC3H1, RC3H2, RNF17, RNGTT, RNMT, RNPS1, RPUSD3, RPUSD4, RRBP1, RSRC1, RTF1, RUVBL1, RUVBL2, SAFB, SAFB2, SAMD4A, SAMD4B, SAP18, SARNP, SCAF1, SCAF11, SCAF4, SCAF8, SECISBP2, SECISBP2L, SERBP1, SETX, SF1, SF3B1, SF3B2, SF3B3, SF3B4, SF3B5, SF3B6, SFPQ, SFSWAP, SKIC2, SKIC8, SLBP, SLTM, SLU7, SMG1, SMG5, SMG6, SMG7, SMG8, SMG9, SMNDC1, SND1, SNW1, SON, SPATS2, SPATS2L, SPEN, SREK1, SRPK2, SRRM1, SRRM2, SRRM3, SRRM4, SRSF1, SRSF10, SRSF11, SRSF12, SRSF2, SRSF3, SRSF4, SRSF5, SRSF6, SRSF7, SRSF8, SRSF9, SSU72, STAU1, STAU2, STRAP, STRBP, SUB1, SUGP1, SUGP2, SUPT4H1, SUPT5H, SUPT6H, SUPV3L1, SWT1, SYF2, SYMPK, SYNCRIP, TAF15, TARBP1, TARBP2, TARDBP, TCERG1, TDRD3, TDRD7, TEFM, TENT2, TEX13A, TFAM, TFIP11, THOC1, THOC2, THOC3, THOC5, THOC6, THOC7, THRAP3, TIA1, TIAL1, TNPO1, TNPO2, TNPO3, TNRC6A, TNRC6B, TNRC6C, TOP3B, TPR, TRA2A, TRA2B, TRIM25, TSFM, TSLIG3A, TTF2, TUFM, U2AF1, U2AF1L4, U2AF2, UBA1, UBAP2, UBAP2L, UHMK1, UPF1, UPF2, UPF3A, UPF3B, USP10, WBP4, WDR83, XAB2, XPO1, XPO4, XPO6, XPO7, XRCC6, YBX1, YBX2, YBX3, YTHDC1, YTHDC2, YTHDF1, YTHDF2, YTHDF3, ZC3H14, ZC3H3, ZCCHC13, ZCCHC8, ZFP36, ZFP36L1, ZFP36L2, ZNF326, ZNF385A, ZNF598, ZNF638, ZRANB2, ZRSR2
